Gene lists read by software from the paper's tables and supplementary files (Rummagene). Names were converted to human gene symbols, whatever the organism studied; row order is not kept.

Genes (7): CPT2 GPN1 SND1 TMEM245 TNXB VAT1 VIT
Column: iovs-67-1-44_s001.pdf-0-Unnamed_3

Genes (36): AAAS ABCF2 ADPRH AKAP10 ALS2CL ATG2B ATXN3 AVEN C2CD2 CD74 CNKSR1 CPM DGKQ DHX16 DHX32 EIF4E3 ERCC6 FADD FAM50A GPRC5C GTF2H3 KIT MFSD6 NOB1 ORC3 RARRES1 RNF123 S100A1 SLC7A8 SRR TBC1D10A TBC1D8B TJP3 TLE5 TMCO4 TTC1
Column: iovs-67-1-44_s002.xlsx-Supplementary_Table_7-Unnamed_2

Genes (10): ABCA8 BPIFA2 CEND1 HTRA3 MIX23 MRPS14 PPP1R1B SMIM20 TIMM10B TXN2
Column: iovs-67-1-44_s002.xlsx-Supplementary_Table_7-Unnamed_9

Paper: PMC12831156
